Paper: PMC8914384
Gene lists read by software from the paper's tables and supplementary files (Rummagene). Names were converted to human gene symbols, whatever the organism studied; row order is not kept.

Column: mmc2.xlsx-proteinGroups_extended-Gene_names
Caption: Supplemental Table S1
Genes (1592): UQCRC1, RPL29, SF3B1, RBM19, ARMCX2, ATP6V0D1, RPS23, LRRC8A, HMGA1, KAT7, SYNCRIP, ATAD1, TRIM25, PALM, POM121, UQCRQ, KTN1, TPR, IMP3, AKAP17A, SRRM2, RUVBL2, GNAI3, NDC1, DSP, SLU7, DPM1, FN1, MAN2A1, NUP58, ACTG1, RPL7L1, CAPN1, ARHGDIA, HCLS1, SLC25A3, RBMS2, PDLIM4, SYNPO, THRAP3, NOL12, NDUFB10, ENO1, AHCTF1, CCDC9, RPS18, PDIA4, CCT7, EXOSC6, TMEM43, RPS15A, NME3, CAV1, OSTC, DCUN1D3, NOC3L, PALMD, MECP2, PLEKHO1, MT-CO2, DMAP1, MYEF2, ACOT9, PRP4K, FUBP3, DLST, FAF2, GLE1, UBR4, TOMM22, PHF6, IGF2BP1, CBX3, TAF8, EXOSC1, USP39, TUBB4B, TJP2, SCAF1, UBAP2L, NOL11, HDAC2, HSP90B1, YBX1, LUZP1, PES1, GAR1, HNRNPH1, HNRNPH3, NIFK, RPF2, PSMC4, UTP3, SPCS2, GNL3, COL5A1, GNG12, LARP4, H1-10, PBXIP1, STT3B, RBMS1, DNAJC11, PRPF3, APOL2, FRG1, SIPA1, ZNF512, HNRNPF, CCT6A, FLOT2, ABCD3, DAPK1, FXR2, EMC2, NACA, MRPL41, CTSZ, SF3B3, NOL8, RPL5, RAB18, CCT2, CAPZB, RAE1, WARS1, SRSF6, EIF4A1, SSH2, XRN2, TECR, THOC6, GPX1, DDX52, PLOD3, SRRM1, MFAP1, MOGS, PPP1CB, ALDH1A1, PRMT5, RHOT2, FARP1, ABLIM3, SUPT4H1, FNDC3B, GNAI1, EXOSC8, DHX33, C1orf35, SMC1A, COL6A3, CPSF1, PIK3C2A, RBM22, TENT4B, SIPA1L1, UBA1, GDF15, POR, INA, PNO1, EIF2AK2, CALML5, LYPLA1, RPS24, TGFB2, NEFH, MRPL38, ESYT1, RPS5, SPTBN1, NUP188, RBM25, ATP6AP1, RASIP1, LIMCH1, APRT, RPL32, LMAN2, KIDINS220, SCFD1, GAK, FERMT3, RPS12, ANXA1, MMRN1, PKM, HIRA, GFAP, PRPF31, DHX37, RBM27, ZNF787, CDC37, ITPR2, LUC7L2, HNRNPM, SUZ12, RPS28, DDX42, LAMTOR4, MYO1C, RPL22L1, PPIL1, RPL10, CTBP2, DHX9, HNRNPH2, SRSF3, COPB1, PPHLN1, COX5B, MAK16, EPB41L5, NOP2, HMG20A, TUBA1B, NUP107, UTP11, MYO19, UTRN, PHIP, RBM5, CAPN2, DKC1, LRPPRC, RPS27, ILF2, GNAS, RNF170, KHDRBS1, SUGP2, CCDC137, MTREX, FGD4, TFIP11, CLU, RPL23A, CYFIP1, DNASE1L1, DDX1, SEC62, ACTN1, PDGFB, KCTD12, PYCR3, WDR12, ARPC5L, TOLLIP, FYTTD1, S100A11, DDX21, KIF1C, MICU1, C11orf98, CKAP4, ALDH18A1, STAU1, CTPS1, CAPZA2, SUCLG1, CSNK1D, HNRNPA3, SUN2, CSTF3, SAP30BP, NCBP2, NDUFA11, COX7A2, SREK1IP1, IK, UBE2I, MRPL9, LEMD2, HSD17B12, C10orf88, RPS15, EFTUD2, SF1, RPL7, NOLC1, HNRNPAB, SMARCE1, LMNA, BCAS2, TOMM40, PSMC1, SON, MACROH2A1, MEAF6, PPP1R12A, CCT5, COL5A2, CRNKL1, FTSJ3, KPNA4, PIP, GPX8, PSMB4, KEAP1, DKK1, ATP6V1B2, NOP9, LAMB1, PRDX1, CDH5, TRAP1, TSR1, LUC7L3, TMED9, TFPI, SRP14, PRDX2, RBM39, TPM1, DST, ARPC1B, GLG1, ERLIN1, ATAD3B, DCD, S100A7, IKBIP, PPIB, WDR46, SUPT5H, DIMT1, METTL17, MTCH2, SRRT, SPOUT1, SND1, TXNDC5, RRP36, RPS9, EEF2, RPS17, PARN, RPL3, PARP4, SUMO1, SAP18, KRI1, MATR3, MRTO4, TRRAP, DPYSL2, SRSF7, MYH10, PDLIM7, ARPC5, NPM1, ATP6V1E1, RPL26, URB1, ZMYND8, DDX51, CHERP, ERP44, RRP1B, UTP4, NUDT21, HYOU1, NGDN, PCM1, HNRNPK, SMNDC1, TOP2B, P4HB, TMED3, UTP20, KPNA1, HSPD1, FLOT1, CAND1, PSMD4, THOC5, SCRIB, POP1, ZMYND11, RFTN1, CUL1, SETD2, LYPLA2, SYNM, RBM14, ZNF451, DDX3Y, GANAB, RBM34, RAB8A, ATP6V1G1, CSDE1, RBX1, EPHA2, RPL12, CTNNB1, ANGPT2, NHP2, UTP14A, ARMCX3, SEC13, UPF1, NUP205, TCIRG1, LDHB, RBM7, NDUFA5, NEXN, RAB35, HSP90AA1, PLGRKT, RRS1, WDR1, SDF2, GALNT1, NUP98, COPG1, CSE1L, GHITM, GOSR2, ACSL3, PDCD11, SLC27A4, RHOT1, YWHAB, SRSF1, GLB1, FOXO3, MYH9, COIL, CDK17, EHD2, RBM12B, STOML2, DDX10, CD93, NF2, NUFIP2, KIAA2013, RPS21, GOLIM4, DNAJA3, BANF1, MYO10, RPL10A, MAFF, ERLIN2, CORO1C, EOGT, CRTAP, LMNB1, CALHM5, SPEN, MYADM, COX6B1, PLBD2, COX6C, ARF4, SNAP23, SPTAN1, ENG, FSAF1, KPNA6, RRP8, PHRF1, CSNK2A2, ATXN2L, LAMA4, RIF1, NDUFS3, PHB1, CCAR2, CPSF3, RCN1, LYAR, RHOJ, TMEM209, FLNA, DNTTIP2, NEK7, RRBP1, KPNA2, MTA2, PTBP1, MAPK1, KRT18, SLIT2, TMED10, TPM4, SART1, SMARCA4, CTCF, FBXO11, RPL37A, RPL34, RPS6, DDX47, RPS20, COLGALT1, UGGT1, SERPINB12, CCN1, UBTF, EIF5B, TMOD3, SLX9, BCR, PML, HNRNPA0, PRKRA, ZNF185, AKAP12, EIF2B1, PRDX6, MLF2, PSMA5, EPB41L3, SLC25A12, FUS, STRAP, POLR1C, HIP1R, SRSF9, SNRPB2, CMAS, TWF1, BOP1, MYO6, MATN2, ATAD3A, FLNC, NOP10, POGZ, NOC4L, MRPS14, RPL27, ATP6V1D, PSMA4, HEATR1, VIM, SEC22B, TASOR, CSTF1, FMR1, POLR1E, CCDC71L, ACLY, ABLIM1, PRPF38A, MCM3AP, RAB11FIP5, RPL18, PGM3, PFKL, SSR4, CHD2, EXOSC7, BST1, NEGR1, RPS19, COPB2, POLR2C, CENPV, VDAC2, PIGG, LRRC59, CHCHD3, RPL31, NUP93, GRN, EP400, DHX30, CACTIN, SEMA3D, AQR, PPIH, BZW1, TRIM28, PSMD1, NDUFA13, EMD, HNRNPL, CCDC59, PSMD6, FTH1, ZNF593, ZNF830, KAT5, MLEC, PHF2, PELP1, PPIG, CALU, CGAS, H1-5, RBM28, CFAP20, RMP64, YES1, PSMD13, ELAVL1, DNAJB6, NDUFA6, TMED2, LMO7, DAP3, CLK3, ALYREF, POLR1A, SP100, NEFM, DDX56, RRP9, EPB41, CENPB, TCAF2, JCAD, RCC1, FMNL3, PCBP1, GPX4, PINX1, SSBP1, ERMP1, AP2S1, UBL5, CCDC127, NIP7, FHL3, SFXN3, PWP1, HADHA, ACTR1A, ATP13A1, PPP1R18, CGNL1, HSPG2, PRPF8, DDOST, U2SURP, SMTN, ETFB, H2AX, GNL2, NDUFB7, CD59, CAVIN3, EXOSC5, H1-2, PEX10, PXN, ARMCX1, RPP38, DDX41, S100A8, RPL14, FMNL2, TAF4, CEBPZ, CTNND1, EIF4A3, YWHAE, EEF1D, UNC45A, RPL13, PSMB5, PNN, WBP11, NUP37, BCAR3, SNRPA, NCBP1, TEX10, CPSF6, DNAJA1, MPHOSPH10, DSC1, PSMD14, PQBP1, TNS2, MTCH1, PAICS, SBSN, FBLL1, HNRNPA2B1, TMEM33, CYB5R1, CFL1, DDX54, NDUFA2, CCDC47, ADAR, FXR1, SH3GL1, PTBP3, CBX5, AAAS, TOP1, CCT3, CAPRIN1, GTPBP4, MYO1E, GSN, KLHL7, CCDC12, PXDN, RBM8A, TPP1, UTP6, RAB14, HSPA9, SNRPD2, NUP155, BAG2, GOLGA2, SF3B2, VCP, SERPINH1, GLYR1, SEC61B, SMARCD2, HMGA2, JUP, KPNB1, TMEM201, RTTN, DYNLL1, STOM, RARS1, CPSF2, RANBP2, PAPSS2, CALD1, ACTR2, EPN1, MVP, DAD1, WDR33, RPN2, MAP7D1, SURF4, NDUFB11, TRAM1, PDGFD, GNB4, NUP85, CWC22, B3GALT6, NUP42, MPRIP, ALDOA, MDK, RALA, SYNE2, RPL36AL, LRCH3, ARHGEF2, RALB, PUM3, LRRFIP2, PSMC5, TAF15, MARCKSL1, NUP160, CANX, U2AF1, ZNF800, SORBS2, SNRPE, IPO9, SHROOM4, RPL4, EIF2S1, RPL27A, SMPD4, SLC25A5, UQCRC2, PSIP1, SIPA1L3, PDLIM1, SNTB2, WDR18, AFG3L2, PRPF4, SPARC, DCTN1, SNRPD3, THOC1, TRA2A, TASOR2, TAF2, RAB1B, EIF3F, POLR1G, STT3A, H1-1, SRPRB, PPP1CC, KDM1A, LLPH, CHSY1, ATP5PO, PDIA3, DBN1, COPZ1, NOL6, DPY19L1, TMEM165, H1-3, NUMA1, SGSH, MAGT1, OCIAD1, SFPQ, RANGAP1, INF2, CAPZA1, DAB2, GNB1, GNA11, RUVBL1, SPECC1, PAK2, ATP5F1B, GALNT7, TUBB6, NDUFA12, ABCF1, TEP1, RPS14, RPS11, MAGOHB, NXF1, SF3A1, YLPM1, QPCTL, COL8A1, LONP1, BUD31, TRIM3, EPC2, WASHC5, BCAP31, PTPN1, CEMIP, PPIE, POLR2B, AP2B1, HSPA5, PPP2R1A, YTHDC1, SF3B6, ANXA5, WDR74, C1QA, TRMT10C, RPSA, PLEC, PLCD3, LMAN1, HHIP, MYL9, PAK1IP1, TMCC3, PALLD, NCOA5, PSMC6, TIPE1, RHOG, MORF4L2, TSLIG3A, FBXO28, FHL2, ZDHHC5, EIF3I, PRKCSH, VCL, H1-4, CHTOP, PPP1R9B, SF3B4, FAU, HADHB, NUP54, NDUFS7, ACIN1, AHCY, LMNB2, CTBP1, HSD17B4, ELOC, NONO, NOP16, ATP5PB, PGK1, CPSF4, RPP30, VWF, XRCC5, SRPK1, CTNNBL1, RPS29, COX5A, AP2A2, MAN1B1, RPL30, TXN, PRPF6, XAB2, IGF2BP3, ATP2C1, DDX39B, P4HA2, RALY, CCDC86, CUL3, VPS35, HNRNPDL, UTP18, USP6NL, RPS7, ASPH, DDX50, RPS25, P3H1, IGF2BP2, MCM5, PPP1R12C, RBMXL1, PABPN1, GFPT1, ZNF346, NCOA4, PSMD3, ACBD5, RPL26L1, CCT4, AP3B1, KPRP, RAB5A, NNMT, TRIOBP, DYNC1H1, DSTN, BLMH, DDX5, MRPL16, RAN, PPWD1, RPS27L, CYB5R3, RAI14, RPL8, CETN2, VDAC1, EFR3A, CRIP2, YWHAQ, PDGFA, NUP88, S100A9, CSNK1G3, GALNT2, MTX2, TPM3, FBL, POLDIP3, ERH, LACTB, ZFR, SCP2, TINAGL1, SUPT16H, WDR11, SEL1L, SYF2, MKI67, AGPAT5, GDI2, TRIM21, SVIL, STEEP1, DHX35, TFPI2, CDC42BPB, SNIP1, SNRNP70, HSPH1, FSCN1, EFHD2, RPL36, NCBP3, ATP5F1C, NDUFS1, TOP2A, RPL15, ARPC3, ILF3, DHX8, INPP5K, PLD1, SLC35B2, SKP1, PRMT1, YME1L1, TPM2, DDB1, RIOX1, COL12A1, COL4A2, STXBP1, ANXA6, KHDRBS3, UBTD1, GNAI2, PTDSS1, PPP1CA, SNX9, PFN1, FRMD6, P3H3, CDC73, EXOSC10, GNB2, GNAQ, SRPRA, LSM2, MYO5A, SYMPK, IMMT, LRRC40, TCERG1, G3BP1, GTF2B, PSMA3, WDR43, RASA3, PODXL, NDUFV3, PGAM5, EEF1G, TGFB1, ZNF326, RPS3, EPRS1, VPS72, USP36, AKAP8, SHANK3, RAD21, RPL21, MGST3, BMP2K, SUV39H2, SRSF4, PCMT1, CDYL, NUP214, CHPF2, SSR3, NLE1, COL18A1, DNAJB4, NOP58, SNRPF, RPL35A, ADD1, TAF5, DAPK3, DYNC1I2, HDLBP, SF3B5, HACD3, COMT, SMARCC1, EBNA1BP2, TOM1L2, HNRNPUL1, DDX3X, TGM3, NSUN2, SLTM, RSL1D1, LAMTOR1, PRPF19, TRPM4, PSMB1, BCLAF1, PSMA2, RECK, FILIP1L, COX4I1, GSTP1, FCF1, SULF1, WDR3, HNRNPC, ZC3H11A, SDF2L1, NSF, CLTB, RPL6, NOL10, ETFA, SMU1, BUB3, POLR2H, BAZ1B, CORO1B, PRKDC, RACK1, CDSN, CLIC4, CDH13, SNRPA1, ENY2, LIG3, CDC42, ILK, EMG1, PTX3, VASP, DSG1, SUCLA2, MMRN2, EHD4, ELOB, DNAJA2, NVL, PSMB3, CLIC1, COL6A1, SH3BP4, CCN2, NOM1, RPL19, SEC61A1, ANGPTL4, FAM120A, MRPL15, NDUFA7, VAT1, H4C1, PYGB, PARP1, PEX14, AP2A1, LGALS7, RTCB, NUP62, SNRNP40, DDX31, GBE1, DDX23, PRR14L, SENP1, DHX16, LAS1L, CASP14, IPO5, LIMA1, PSMC3, NDUFB1, MRPL14, NDUFB6, EXD2, CSRP1, SMC3, NDUFS5, RPL11, CLTA, CARD19, UTP25, SAFB2, PHLDB2, CDC40, SH2D3C, RBBP6, PLAU, DCAF13, HNRNPU, CNP, ZMAT2, EHD1, MYBBP1A, PGD, PDLIM5, CACNA2D1, XRCC6, GOLGA7, DDX17, ZNF638, BUD13, PSMC2, BRD8, MARK3, PLS3, THOC3, TUBB3, DECR1, POP7, TMPO, GAS2L3, TCOF1, BRIX1, PLRG1, MGST1, MBOAT7, IARS1, TJP1, LSM6, USP7, STAG2, MSN, PAWR, SERBP1, PWP2, NOP53, NUP50, GJA1, NOP14, PSMD7, TFB1M, CLINT1, VAPA, YWHAG, GAPDH, NEMP1, ATL3, DLAT, C5orf24, SERPINE1, NDUFB8, VAMP5, AATF, IQGAP1, FLII, NTN4, LARS1, NUP35, ABCE1, PPIA, ITPR3, TWF2, PLOD1, ESF1, MRPS12, RNF6, SUN1, TMEM214, PDIA6, EPN2, MMP2, THOC2, RPRD2, RBM15, YWHAZ, SYNE1, RRP15, TMOD1, POLR2I, DARS1, PEX5, YEATS4, NOC2L, PRKAR2A, ATP2A2, NDUFA9, PCID2, SMARCA5, NUMBL, MCU, PSMA7, PSMA6, MYL6B, RRP12, SLC25A13, ACTB, BOK, CD55, SRSF10, PSMB6, THSD4, FIP1L1, ATP6V0A1, IFI16, CALR, NAT10, NDUFV1, RPS3A, CTTN, NDUFB4, ZC3H14, ATP6V0A2, PARP12, SNRNP200, CCT8, EXOSC4, MAP4, SMCHD1, RPS4X, CAVIN2, SLC25A22, DDX27, G3BP2, NT5E, CTNNA1, MACF1, OCIAD2, SMARCA1, TCP1, PDLIM3, RTRAF, DOCK6, CDC5L, TAGLN, SLC30A7, VAPB, SWAP70, LGALS1, MYO1B, SEH1L, MGP, GLCE, SUPT6H, PHF14, PDIA5, TLN1, GIMAP4, AGK, FLNB, CD109, AKAP8L, HNRNPD, TBL3, SLC16A1, MYOF, ABCD1, COPA, DHX15, LGALS8, PKP2, TBL2, NES, VDAC3, CSTA, NDUFS8, SMARCC2, H1-0, CAVIN1, DDX24, HYAL2, RAB5C, MRPL36, FBXO30, GRWD1, RAB10, HP1BP3, EDC4, ZYX, DDX28, GPRC5A, DNM1L, EIF2S2, PHF5A, CUL4B, RAC2, PSMD12, SNW1, ACTL6A, RBM10, RBM17, TSR3, RPL18A, IDH2, POLR2E, IMPDH2, LDHA, H2BC14, HNRNPR, ITPRID2, NDUFB9, ARL6IP6, PFKP, FUT8, PSMD11, CD44, PSMD2, LYZ, TPI1, PTOV1, RPL28, ARPC2, MTDH, MARK2, EXOSC2, LUC7L, WDR75, KPNA3, CCDC9B, DOCK7, RRP1, THOC7, RBMX, ARG1, UTP15, OGDH, ARGLU1, MAT2A, FTL, IGFBP7, USP14, KARS1, SNRPD1, ZCCHC17, CFL2, RP2, URB2, S100A10, FBLIM1, U2AF2, STAT3, SMC6, AHNAK, DNAJB11, RPL9, AKAP9, NOL7, PPFIBP1, NDUFV2, SERPINB9, LAMTOR2, AFAP1, MDH2, NEFL, ZC3H18, AZGP1, WDR36, RPL24, AP2M1, PSMA1, RCL1, NDUFA8, ZC3HAV1, MGAT1, HSD17B10, DNAJC9, STAB1, NRM, ALDH2, TUBB, GPATCH4, HSPA8, ISY1, SYNE3, EIF3E, MYH11, SRPX, KLHL21, EIF6, DNAJC10, NUP133, RPLP2, CTSD, PABPC4, NDUFS2, PLOD2, GIGYF2, RPS2, ABT1, MUL1, IMP4, PPP1R13L, SNU13, ERCC3, HTRA1, RSL24D1, MAGED2, DDX18, PRXL2A, NOP56, AIMP1, NOL9, SAFB, RPN1, ATP5F1A, ATP6V1A, PRPF40A, PHB2, NDUFB2, WDR83, ATP6V1C1, ESYT2, MYH14, RAB7A, FBN1, GGH, P4HA1, SF3A2, FABP5, PALM2AKAP2, PDCD6IP, CS, RPL7A, CWC15, NKRF, ABCF2, LOXL2, KIF5B, EXOSC9, WWP1, RBM3, DPYSL3, SEC23A, LAMC1, RRAS, DHX36, SF3A3, NDUFB3, RNH1, FKBP11, ACADVL, MPHOSPH8, RPL22, BCAR1, NUP153, TGM2, EXOSC3, DDX6, SURF6, MYL6, CHCHD6, RRAS2, PRNP, TRA2B, CPT1A, MYO1D, RPF1, AUP1, ACTN4, RPL38, NDUFS6, FERMT2, ZNF280C, BMS1, WFS1, NDUFA10, RPS27A, EDIL3, RPL35, RNPS1, RPS4Y1, COL4A1, CAV2, NUP43, BYSL, POLR2G, RPL23, PUF60, EFEMP1, EPC1, STRBP, POLR1B, STUB1, HSPB1, NUCLEOLIN, RPS16, POLR2A, YBX3, TUFM, CSTF2, TOM1, RMDN3, NSA2, PRSS23, SAMM50, SSH1, RPS8, ACTR3, ANPEP, KRR1, SCAF11, RPS13, TOR4A, FKBP10, TNPO1, ZFPL1, CLTC, BST2, PRKAR1A
